Paper: PMC7373248
Source: Rummagene, which extracts columns of genes from supplementary tables. Genes are given as human symbols even where the study used another organism, and not in the table's order.

Column: ns-04-ns20200001.nxml--HDAC_name
Caption: HDAC9 HDACs have structural homology and both classes are composed of Zn2+-dependent enzymes [19,20] (**Table 1**)  Structural organisation and intracellular localisation of individual members of the HDAC classesHDAC1HDAC2HDAC3HDAC8HDAC4HDAC5HDAC7HDAC9HDAC6HDAC10SIRTSHDAC11
Genes (11): HDAC3 HDAC2 HDAC7 HDAC8 HDAC9 HDAC6 HDAC5 HDAC10 HDAC11 HDAC1 HDAC4
